Paper: PMC3027087
Gene lists read by software from the paper's tables and supplementary files (Rummagene). Names were converted to human gene symbols, whatever the organism studied; row order is not kept.

Column: 1755-8794-4-2.nxml--Protein_symbol
Caption: data set (79 smokers with lung cancer and 73 smokers without lung cancer) of GSE4**1**  The identified significant proteins in lung carcinogenesisMAPK1SMAD2CREBBPEGFRARUBCSRCFGFR1BRCA1ESR1INSRPTK2HSP90AA1CALM1POLR2ACSNK2A1PRKACACTNNB1SP1SMAD4E2F1YWHAZMEPCEAKT1PLCG1MYCMAPK3NCOA6FYNMAPK8IP3YWHAQTRAF6SMAD1SMAD3MAPK14TP53XRCC6EZRTSC2HGS
Genes (40): AKT1 AR BRCA1 CALM1 CREBBP CSNK2A1 CTNNB1 E2F1 EGFR ESR1 EZR FGFR1 FYN HGS HSP90AA1 INSR MAPK1 MAPK14 MAPK3 MAPK8IP3 MEPCE MYC NCOA6 PLCG1 POLR2A PRKACA PTK2 SMAD1 SMAD2 SMAD3 SMAD4 SP1 SRC TP53 TRAF6 TSC2 UBC XRCC6 YWHAQ YWHAZ
